Paper: PMC5198883
Source: Rummagene, which extracts columns of genes from supplementary tables. Genes are given as human symbols even where the study used another organism, and not in the table's order.

Column: main.nxml--Variables
Genes (11): SORL1, PTK2B, APOE, NME8, DSG2, CD2AP, CR1, CLU, MS4A6A, EPHA1, CELF1

Column: mmc1.docx-2-GENE
Caption: Supplementary Tables 1–5 and Supplementary Figure 1
Genes (5): SORL1, EPHA1, CR1, BIN1, CLU
